Source: Rummagene, which extracts columns of genes from supplementary tables. Genes are given as human symbols even where the study used another organism, and not in the table's order.

Genes (4): ATM, CAT, CGA, SERPINA1
Column: main.nxml-Table_1-Unnamed_8

Paper: PMC11015427
